Paper: PMC10814131
Source: Rummagene, which extracts columns of genes from supplementary tables. Genes are given as human symbols even where the study used another organism, and not in the table's order.

Column: cimb-46-00054.nxml-Table_2-DeltaCt; cimb-46-00054.nxml-Table_2-Unnamed_8; cimb-46-00054.nxml-Table_3-DeltaCt
Genes (5): ACTB B2M GAPDH HPRT1 RPLP0

Column: cimb-46-00054.nxml-Table_4-Cond
Genes (5): ACTB B2M BCR GAPDH RPLP0
